Paper: PMC9075636
Source: Rummagene, which extracts columns of genes from supplementary tables. Genes are given as human symbols even where the study used another organism, and not in the table's order.

Column: pone.0267349.s011.xlsx-Sheet1-Table_S2_Lifespan_age_relevant_genes_selected_from_the_whole_blood_dataset_by_the_three_models
Caption: genes, and the three models selected 179 genes totally and shared 48 of them (**S2 Table**)  Lifespan age relevant genes selected from the whole blood dataset by the three models.(XLSX)  Click here for additional data file
Genes (172): ABHD14A, ABHD14B, ACY1, ADAMTSL5, AFAP1, AGO4, AGPAT2, AIP, ALAS1, AMDHD2, ANK2, ARFGAP1, ASCL2, ASPA, BMP8A, C1QC, CADM3, CBX2, CCDC117, CCDC71, CD5, CERS3, CHRNB4, CHRNG, CHST4, CLN8, CMTM4, CNTN1, CNTNAP1, CPT1B, CSNK1D, CSPG5, CYB561D1, CYB5R2, DDX31, DIO3, DOCK9, DPM2, DRD5, DUSP5, DYM, E2F1, EDARADD, EIF4A3, ERRFI1, EVC2, F5, FAM3C, FBH1, FCER1G, FXN, FZD9, GHDC, GLRA1, GPC2, GPR25, GPR62, GPR78, HINFP, INTS1, IQGAP2, ITGA2B, KCNAB1, KCNAB3, KCNJ9, KCNK12, KCNQ4, KCNS1, KIF17, KIF22, KIF5A, KPNA1, KRT17, LIMCH1, LIMD2, LMNA, LPIN1, LRRC59, LTBP3, LY6K, LYPD3, MAP3K5, MAPKAP1, MBD4, MOB3C, MRPL55, MYO18A, NAA10, NAGA, NAP1L5, NAPSA, NDRG2, NDUFB8, NDUFS5, NFIX, NHLRC1, OLFM2, P2RX5, PCNP, PGLYRP2, PGR, PHETA1, PHKG1, PKDREJ, PKP4, PPAN, PPAN-P2RY11, PPP2R3A, PRKAR1A, PRKG2, PRPF6, PSMD6, PSME1, PTGDS, PTGER3, PURG, PXN, RAP1A, RASSF6, RBMXL2, RHBDD1, RPL31, RPL3L, RTL4, RUNX2, RYR1, SCAP, SCGN, SDF4, SDR16C5, SH2D1A, SH3GL2, SHANK2, SLC10A4, SLC5A11, SNAPC2, SPATA20, SPRR2E, STAG3, SULT1C2, SUZ12, SYNE1, SYNGR2, TBC1D10A, TCAP, TCF15, TENM1, TENT5B, TERT, TFAP2E, TGIF2LX, TMEM163, TOP1MT, TRHDE, TRPC4AP, TSEN54, TSPAN14, TTPAL, UBE2K, UNC80, UPK2, VGF, WIF1, XYLT2, ZDHHC4, ZIC1, ZKSCAN7, ZNF177, ZNF266, ZNF577, ZNF787, ZNF875

Column: pone.0267349.s011.xlsx-Sheet1-Unnamed_2; pone.0267349.s011.xlsx-Sheet1-Unnamed_7
Genes (168): ABHD14A, ABHD14B, ACY1, ADAMTSL5, AFAP1, AGPAT2, AIP, ALAS1, AMDHD2, ANK2, ARFGAP1, ASCL2, ASPA, BMP8A, C1QC, CADM3, CBX2, CCDC117, CCDC71, CD5, CHRNB4, CHRNG, CHST4, CLN8, CMTM4, CNTN1, CNTNAP1, CPT1B, CSNK1D, CSPG5, CYB561D1, CYB5R2, DDX31, DIO3, DOCK9, DPM2, DRD5, DUSP5, DYM, E2F1, EDARADD, EIF4A3, ERRFI1, EVC2, F5, FAM3C, FBH1, FCER1G, FXN, FZD9, GHDC, GLRA1, GPC2, GPR25, GPR62, GPR78, HINFP, INTS1, IQGAP2, ITGA2B, KCNAB1, KCNAB3, KCNJ9, KCNK12, KCNQ4, KCNS1, KIF17, KIF22, KIF5A, KPNA1, KRT17, LIMCH1, LIMD2, LMNA, LPIN1, LRRC59, LTBP3, LY6K, LYPD3, MAP3K5, MAPKAP1, MBD4, MRPL55, MYO18A, NAA10, NAGA, NAP1L5, NAPSA, NDRG2, NDUFB8, NDUFS5, NFIX, NHLRC1, OLFM2, P2RX5, PCNP, PGLYRP2, PGR, PHETA1, PHKG1, PKDREJ, PKP4, PPAN, PPAN-P2RY11, PPP2R3A, PRKAR1A, PRKG2, PRPF6, PSMD6, PSME1, PTGDS, PTGER3, PURG, PXN, RAP1A, RASSF6, RBMXL2, RHBDD1, RPL31, RPL3L, RTL4, RUNX2, RYR1, SCAP, SCGN, SDF4, SDR16C5, SH2D1A, SH3GL2, SHANK2, SLC10A4, SLC5A11, SNAPC2, SPATA20, SPRR2E, STAG3, SULT1C2, SUZ12, SYNE1, SYNGR2, TBC1D10A, TCAP, TCF15, TENT5B, TERT, TFAP2E, TGIF2LX, TMEM163, TOP1MT, TRHDE, TRPC4AP, TSEN54, TSPAN14, TTPAL, UBE2K, UNC80, UPK2, VGF, WIF1, XYLT2, ZDHHC4, ZIC1, ZNF177, ZNF266, ZNF559-ZNF177, ZNF577, ZNF787, ZNF875

Column: pone.0267349.s013.xlsx-Sheet1-Unnamed_2
Caption: to annotate it, and we found it was a negative regulator of cell proliferation (**S4 Table**)  Overlapping between clock model selected gene features and the GenAge database.(XLSX)  Click here for additional data file
Genes (8): AGPAT2, C1QC, CDKN2A, E2F1, LMNA, MAP3K5, RAE1, TERT

Column: pone.0267349.s010.xlsx-Sheet1-Unnamed_6
Caption: relation to genes, they were located in TSS200, TSS1500, 1stExon, 5’UTR, and GeneBody regions. (**S1 Table**)  Gestational age relevant probes selected by the three models.(XLSX)  Click here for additional data file
Genes (83): AANAT, ACTN3, APOBEC2, AQP2, ATF5, BANK1, BCCIP, C2orf66, CAPS, CD248, CDKN2A, CEACAM1, CIB3, CLDN6, CLEC11A, CLMP, COL16A1, CORO6, CTSZ, CXCL17, DIRAS3, DKK3, DLX5, EIF3K, ELANE, FNDC5, GATA5, GJB5, GK2, GPD1, GPR162, GZMM, HPS1, HYPK, IL27RA, IL4I1, INHBE, ITGAD, MAK16, MALL, MAP4K1, MARK2, MED22, MFNG, MPST, NUP62, OR3A3, P3H3, PAX6, PLAT, PLCD1, PRX, PSTK, PTGFRN, RPL7A, RTEL1, SERINC4, SGK2, SIGLEC9, SLC13A2, SLC16A8, SLC19A1, SLC38A10, SPNS3, SRRM2, ST6GALNAC1, SUSD2, TACC3, TCF21, TGIF2, TH, TMEM119, TMEM129, TMEM184A, TNFRSF18, TOP1MT, TST, TULP2, UROS, VOPP1, VRTN, VTN, ZNF541
